Paper: PMC11659362
Source: Rummagene, which extracts columns of genes from supplementary tables. Genes are given as human symbols even where the study used another organism, and not in the table's order.

Column: 12022_2024_Article_9830.nxml-Table_1-Gene
Genes (5): SDHA, SDHAF2, SDHB, SDHC, SDHD
